Gene lists read by software from the paper's tables and supplementary files (Rummagene). Names were converted to human gene symbols, whatever the organism studied; row order is not kept.

Genes (8): IFIH1 RIGI TLR3 TLR4 TLR7 TLR8 TLR9 ZBP1
Column: v1.xml-Table_2-Receptor

Paper: PMC3622245
